Paper: PMC10637535
Source: Rummagene, which extracts columns of genes from supplementary tables. Genes are given as human symbols even where the study used another organism, and not in the table's order.

Column: medi-102-e34686.nxml--Gene_name
Caption: core target has a high degree of active sites and can form more than **2**  Docking results of core target moleculesCXCL8MMP9PTGS2TNFVEGFASTAT3MMP2TP53TGFB1CASP3
Genes (28): BAX, BCL2, C3, CASP3, CD14, CD40, COL4A4, COL7A1, CXCL8, CXCR4, IFNG, IL2, IL4, KDR, MAPK8, MMP1, MMP2, MMP9, PLAU, PTGS2, STAT1, STAT3, TGFB1, TIMP1, TIMP2, TNF, TP53, VEGFA

Column: medi-102-e34686.nxml--Gene_target
Caption: core target has a high degree of active sites and can form more than **2**  Docking results of core target moleculesCXCL8MMP9PTGS2TNFVEGFASTAT3MMP2TP53TGFB1CASP3
Genes (10): CASP3, CXCL8, MMP2, MMP9, PTGS2, STAT3, TGFB1, TNF, TP53, VEGFA
